Paper: PMC10189274
Source: Rummagene, which extracts columns of genes from supplementary tables. Genes are given as human symbols even where the study used another organism, and not in the table's order.

Column: mmc12.xlsx-Sheet1-Unnamed_1
Caption: in organoids more often than in 2D cells (Figure 4B, Tables S9, S10, and **S11**)  Table S11. Whole exome sequencing analysis of culture cells in case 18, related to Figure 4
Genes (11): UBQLN1, RBBP8, ANK1, KLF2, ATXN2, BAP1, ST3GAL2, ZNF420, DCDC1, PRKDC, MYH8

Column: mmc12.xlsx-Sheet1-Unnamed_2
Caption: in organoids more often than in 2D cells (Figure 4B, Tables S9, S10, and **S11**)  Table S11. Whole exome sequencing analysis of culture cells in case 18, related to Figure 4
Genes (43): CTAGE8, EGFLAM, TMC5, VASH2, USP17L8, MUC12, SMC1A, UBTF, STOX2, UNC13A, OR2T8, SVIL, RTL1, KLF5, MZF1, PLA2G7, SUCO, PEX5L, MRPS35, LRP2, WDFY4, HACD2, RAI1, LMOD3, SMTNL2, PPP1R12A, NSD3, SERHL2, TRIM52, FLG2, BFAR, ADAMTS6, FA2H, LRATD2, GRIN3B, IFT140, NEMP2, PIK3C2G, C9orf152, RLIM, TCP10L, PREX2, GREB1

Column: mmc12.xlsx-Sheet1-Unnamed_3
Caption: in organoids more often than in 2D cells (Figure 4B, Tables S9, S10, and **S11**)  Table S11. Whole exome sequencing analysis of culture cells in case 18, related to Figure 4
Genes (6): ABCC3, GOLGA8R, GLE1, ATP6V1A, PTGES3L, COL13A1

Column: mmc12.xlsx-Sheet1-Unnamed_20
Caption: in organoids more often than in 2D cells (Figure 4B, Tables S9, S10, and **S11**)  Table S11. Whole exome sequencing analysis of culture cells in case 18, related to Figure 4
Genes (47): MRPS35, TRIM52, KLF5, HACD2, PRKDC, LMOD3, UNC13A, SMTNL2, PPP1R12A, C9orf152, ST3GAL2, NEMP2, IFT140, SERHL2, LRP2, DCDC1, RBBP8, GRIN3B, RTL1, BFAR, SVIL, TMC5, VASH2, PIK3C2G, LRATD2, USP17L8, ADAMTS6, KLF2, EGFLAM, FA2H, ATXN2, SUCO, UBTF, WDFY4, UBQLN1, MUC12, FLG2, PEX5L, MZF1, RLIM, RAI1, PLA2G7, MYH8, TCP10L, STOX2, ZNF420, GREB1

Column: mmc10.xlsx-Sheet1-Unnamed_1
Caption: “gained” mutations were observed in organoids more often than in 2D cells (Figure 4B, **Tables S9**)  Table S9. Whole exome sequencing analysis of culture cells in case 8, related to Figure 4
Genes (26): BLOC1S2, PITPNM1, ZNF853, KMT2D, SLC9C2, PITRM1, TIMM50, EML5, MIGA1, RPTOR, JMJD1C, ABL1, PAPOLG, RGR, NLRX1, PHC3, FMNL3, SOWAHB, AGL, TARS2, TMPRSS2, SCAF1, HIPK3, ZNF420, MRS2, ZNF445

Column: mmc10.xlsx-Sheet1-Unnamed_2
Caption: “gained” mutations were observed in organoids more often than in 2D cells (Figure 4B, **Tables S9**)  Table S9. Whole exome sequencing analysis of culture cells in case 8, related to Figure 4
Genes (206): PRSS56, LTBP4, PRR12, ZNF622, CLCNKA, MGAT4B, CUL9, KCNMA1, DBF4B, ZNRF1, ALMS1, FLRT2, HID1, ANKRD33B, PTPDC1, EDC3, RNF113B, ATP7A, MRS2, HADH, CCDC166, CARNS1, ASAP2, TSC22D1, CARS1, VPS41, GART, OR5T3, MAP3K9, CACNA1G, CEP162, TBC1D31, NLRC3, UNC80, RXFP3, SH3YL1, MYH14, LPIN1, PSG8, MAML1, F12, NKX6-1, MTMR14, TMEM200A, ATP1A4, PHACTR3, AHI1, KLHL5, PCDHA4, TUBGCP3, PODN, USP6NL, PGM5, FHL3, PKP4, MUC4, EDNRB, QRICH2, CDYL2, YBEY, ZNF267, TNNC2, ALG11, OR10S1, RNF39, PKD1L1, LRTM3, SLC35F1, CRACDL, DOCK8, OBSL1, MGARP, NTHL1, LOX, MYBPC3, UGGT2, PARD3, PLAA, TCF25, ZNF682, CCDC88B, DLG1, KRTAP10-4, GRM3, LEFTY2, NDFIP2, ACLY, DYNC1H1, BAZ1A, FNDC3B, DNAH6, RAB11FIP3, SCAF1, RMDN1, SETBP1, BRIP1, DAGLB, TTC3, CCDC57, TMEM132D, VASP, TEKT4, LAMA4, ATP8B4, CDH18, UBN2, TRIO, RAD54B, DHX16, ZNF865, ZFP62, NFKBIE, SIGLEC1, TCHH, TRPC4, SCN5A, MGA, THOC2, CAMK1G, TRPM8, NCOR2, HIPK4, KCNAB3, MROH5, DOP1A, OR13C3, KCNA1, SS18L2, TARS2, GPR26, TCF12, ITGA4, PAPPA2, GBP6, VSIG10, GRIN2B, SNAPC3, NUP160, TTN, CDH20, FANCA, PAN2, HIGD2A, PPP1R7, TREML4, ARHGAP32, CLIP2, FBXL8, E2F2, BRWD3, WDR43, CPNE4, DAOA, CELSR2, FOXF1, TDG, MST1, CASP2, BRF1, UFL1, BMAL1, KAT6A, SOX30, LRRN4, LRBA, KRTAP5-2, OGA, GRAP2, PREX2, STAT5A, ROBO1, IQCE, TXNRD1, POU3F4, ROR1, ARFIP1, ZNF226, TMEM106A, ALK, GATA2, PSMD6, RUFY2, PRDM8, SLC39A2, HNRNPCL1, OR10G7, KRI1, PCDHGC4, PFN2, SPATA20, RALGPS1, TFDP2, PLEKHG2, KCNN4, FGD6, OPRM1, USP32, ZNF534, PRKAG2, ISLR2, TULP4, RELT, HPS4, CYP2D7, VILL, CBY3

Column: mmc10.xlsx-Sheet1-Unnamed_3
Caption: “gained” mutations were observed in organoids more often than in 2D cells (Figure 4B, **Tables S9**)  Table S9. Whole exome sequencing analysis of culture cells in case 8, related to Figure 4
Genes (33): KIF20A, STAG1, NDRG4, MSI2, RNF17, ALK, MED12, RAN, ATP6V0A2, LETM2, TNIP3, ACAP3, ZNF83, UNC13A, FREM2, PFN1, ZNF484, RBM6, TRPM8, SPMIP1, RAPGEF4, KIF2A, SLC25A42, MIGA1, KLHL5, ABCC10, CES5A, DHX32, GCKR, TEX13A, TARS2, CYP2D7, KIF19

Column: mmc10.xlsx-Sheet1-Unnamed_19
Caption: “gained” mutations were observed in organoids more often than in 2D cells (Figure 4B, **Tables S9**)  Table S9. Whole exome sequencing analysis of culture cells in case 8, related to Figure 4
Genes (210): RAB11FIP3, PHC3, EDC3, PRDM8, PKP4, KRTAP10-4, ROBO1, MYH14, UNC80, KCNAB3, RGR, ATP7A, NUP160, ZNF445, RELT, PAPPA2, HADH, SIGLEC1, TFDP2, ANKRD33B, TULP4, KLHL5, FLRT2, VSIG10, DAGLB, VPS41, QRICH2, ROR1, DYNC1H1, FGD6, SOWAHB, TDG, ZNF420, CRACDL, PODN, ZNF622, LRTM3, HIPK3, HPS4, CAMK1G, ZNF682, TCF25, SNAPC3, WDR43, SS18L2, PAPOLG, USP32, RNF39, TRIO, BRF1, TXNRD1, ZNF226, ACLY, STAT5A, CCDC166, OR13C3, CDH18, ATP8B4, CLIP2, KCNN4, ALMS1, SLC35F1, THOC2, SLC39A2, GBP6, ARHGAP32, UBN2, AGL, VASP, TREML4, PSG8, OGA, CUL9, RALGPS1, GPR26, ZNF534, BRWD3, ASAP2, F12, LRBA, ZNRF1, CDYL2, LTBP4, DHX16, MRS2, HIGD2A, CACNA1G, DLG1, PFN2, TRPM8, POU3F4, PITPNM1, GART, DNAH6, ZNF853, LEFTY2, ALG11, RMDN1, OR10G7, SOX30, PRKAG2, MGAT4B, MST1, OR5T3, NDFIP2, TUBGCP3, PHACTR3, FOXF1, EML5, SLC9C2, KCNMA1, GRIN2B, CCDC57, NLRC3, CCDC88B, PRR12, PLEKHG2, GRAP2, OR10S1, DOP1A, SPATA20, OPRM1, PAN2, PKD1L1, SCAF1, SCN5A, KRTAP5-2, ZFP62, TEKT4, PCDHGC4, PARD3, MYBPC3, FBXL8, RAD54B, ISLR2, YBEY, CELSR2, ATP1A4, CBY3, CASP2, SH3YL1, BLOC1S2, FHL3, OBSL1, IQCE, TCHH, MTMR14, TBC1D31, CYP2D7, JMJD1C, PSMD6, KCNA1, MIGA1, RPTOR, RUFY2, PTPDC1, TMEM106A, KRI1, TSC22D1, MGARP, ZNF865, FMNL3, TNNC2, HIPK4, UFL1, LRRN4, PPP1R7, RNF113B, RXFP3, CEP162, MROH5, CARS1, PITRM1, MAP3K9, ITGA4, TMEM200A, TTN, LPIN1, TIMM50, TTC3, MAML1, NKX6-1, CDH20, USP6NL, PRSS56, E2F2, DBF4B, PGM5, ARFIP1, LAMA4, VILL, CPNE4, PLAA, ZNF267, FNDC3B, TARS2, CARNS1, AHI1, BMAL1, EDNRB, MGA, DAOA, CLCNKA, DOCK8, LOX, HID1, NLRX1, UGGT2, PCDHA4, TRPC4

Column: mmc6.xlsx-Sheet1-Unnamed_3
Caption: and copy number alterations classified into canonical oncogenic signaling pathways. See also Tables S4, **S5**  Table S5. Driver candidate mutations, related to Figure 2
Genes (27): TET2, ERBB2, KMT2C, BRAF, DICER1, PDE4DIP, HRAS, FBXW7, SETD2, AP3S1, ADAMTS10, DHX9, LATS1, IFT140, ZFHX3, ARID1A, TP53, KMT2D, PIK3CA, CTNNB1, ERBB3, BAP1, PTEN, WNK2, EP300, AKT1, BCOR

Column: mmc7.xlsx-Sheet1-Unnamed_5
Caption: copy number alterations classified into canonical oncogenic signaling pathways. See also Tables S4, S5, **S6**  Table S6. Somatic mutations detected by whole exome sequencing analysis, related to Figure 2
Genes (1437): CFAP47, GLIPR2, EP400, ZNF703, FLNB, PIGQ, HCFC1, PHF21A, ZMIZ2, ADAM22, RNASEL, RALGPS2, WIPF3, SHISA9, TEP1, EMC2, KLRF2, CDC42BPB, MEIS2, SPTLC3, COL22A1, CTSL, PRPF40B, JCAD, HMCN1, F5, ODR4, MYLK3, PRDM8, CIDEA, DNAH6, GBA3, MAP1B, CDH23, CFAP46, NR3C1, CYFIP1, FANCA, HRNR, COL24A1, IQGAP1, CENPF, ZNF479, YEATS2, FER1L5, PRKCI, SOCS4, PAPPA2, E2F2, EFCAB8, ELAVL2, NLRP3, EBF1, HEATR5B, PACS1, HDAC9, RNF17, COL1A2, CDK17, PRKX, SHROOM2, RBM39, ARHGAP40, LRCH1, SCN2A, FAM20B, DCC, CD6, SLC26A11, TECPR2, MUC4, DELE1, PRPF8, TTLL7, ACAD9, GFOD1, GABRB1, FUT8, SNAPC4, ATP2B3, LDAH, LGALS1, CBFA2T2, CRACDL, SEC22C, LETM2, CUX2, ABCC1, TGFB2, TMEM145, LSM14B, COL17A1, UTRN, MGARP, CD8B, IL23R, TRIM14, KALRN, HEY2, ZNF831, ATXN1L, XRCC2, IMPA1, DOCK2, RUFY2, CDH4, NFIC, KIAA0586, ST6GALNAC1, TRIM33, ASAP3, POU2F1, DGLUCY, BRWD3, AMHR2, NKAPL, ITGB2, CLCN1, DAAM1, PPIL4, AFP, PTPRQ, POLR2E, EGR3, PNPLA6, SIGLEC1, ADAMTS16, POLB, MTX3, RBFOX1, GABRA1, MYO9A, ARHGEF40, PIGU, STXBP1, MCU, OR2J1, FHL2, AMPH, MINPP1, SPATS2, CCDC177, SAP30L, BRWD1, CEP68, DMD, LPIN3, ENAH, PLCH1, GSTA2, SUPT20HL2, CWF19L2, BRD2, NKX3-1, BIN1, KRT34, NOTCH4, CATSPERT, ULBP2, ZFHX3, CROT, LAMA5, BRD8, TMPRSS12, RDH8, AIFM1, CSMD2, TGM6, HCFC2, HSPA4L, TRMT1L, CDH3, REPS2, MTMR7, PREX1, H4C11, PIGR, USP25, LAMA1, SMAP2, CNOT2, RUNX1, MEIOB, KIF26B, QRICH2, TMEM132C, EP300, SYNPO, CACNA1E, TSLIG3A, MROH2B, MYO1E, LATS1, UBAP1, DDX54, OGA, GJA3, TUBGCP5, SNX29, VASH2, ZBED11, ATP6V1C1, FREM2, KAT7, MEAK7, EIF3D, HDAC6, SETD5, KAT2B, TMOD1, DERA, PRKCQ, NOX1, MUC6, ACTR2, PTCHD3, AWAT1, TBL2, HECTD4, TXNDC2, LCP1, APPL1, SLFN11, PRIMA1, SCART1, NDFIP2, SEC31B, TMC3, GBF1, COL27A1, TBC1D5, TNFRSF11A, IGSF9, MPDZ, ATXN1, SSH1, FOXA3, HEYL, CD1C, MLXIP, BTBD8, HYDIN, RAB2A, SCARB1, ZMYND8, BCOR, MED21, CWC22, PTPRM, NCAM2, GRK1, EFCAB5, LAMA4, TP53, UGGT2, LRRC15, PRKN, METTL22, ELAC2, ABCA8, MRPL39, CTNND1, PPP1R3G, TXLNA, POGLUT1, PPP6R2, CEP290, KCTD15, FAM220A, NSD3, HMGB3, OSGIN1, AKT1, PDXDC1, RALB, ATP1A4, BIRC6, COL9A2, CAMTA1, NEMP2, KLB, KRT15, LPAR5, ABCC11, PNPT1, DCPS, ABCC3, KDM4B, NR2C1, TXNRD1, SH3KBP1, TRPC4, CARS1, PIAS4, CLEC16A, PDE9A, GRSF1, BPIFB4, TINAG, SIMC1, NUP153, DHRS7, IFT88, PON3, PSMC4, MIPEP, LTBP2, ALG8, NFIB, NIPBL, BRAF, ZNHIT6, DAB2, UBLCP1, SPSB4, CDH20, SAMD9L, ASTN2, APEX2, ZNF514, ABL1, OPRM1, NLGN3, C2CD5, MATN2, GINS1, KLF7, PGK2, GABRB2, TRPV4, GRB10, FSTL1, STAT5B, COPS7A, MAD2L1BP, CFAP57, ALK, COL16A1, FREM3, ACP6, PTPRN2, CNTN4, FAM47B, CLASP1, CHD7, ERBIN, WWOX, KARS1, CROCC, HTR3B, SYTL2, SPARCL1, OR5V1, RASGRF2, SERPINA10, PRKACB, ASPM, ARHGEF4, CBLN2, CEP128, CCN4, DAPP1, CLUH, MIEF1, EPHB1, FYB1, STK39, AP2A2, LRP1, TBC1D12, SDC1, RAPGEF1, ETFA, EXPH5, DIP2A, CD22, AP3S1, WDR88, RBPMS, CDHR3, C3, SMIM20, DOCK11, GEMIN6, FAM13B, CLIC5, SLC6A3, ADAMTS10, BSPRY, SMURF2, VLDLR, AGO1, TMC6, GAB3, PRR12, IRF8, COG2, GGA3, CILP2, ATAD3A, ZNF711, NELFB, KMT2D, PAK3, RTN4RL2, YTHDF3, FRMD4B, VAV1, RHPN1, NSMCE2, ATXN7L1, RAB11FIP3, DDX46, USP31, C5orf63, C9orf152, KIT, UNC13A, ZNF569, BRF1, ERP27, DLGAP1, CLVS1, SCN1A, SEC24C, LEF1, PLB1, DPYSL2, ABCB1, APPBP2, SMTNL2, CCDC150, WNT16, USP37, ZAN, FNDC1, RPL19, PIAS3, ATP12A, SPTBN2, ATP5F1A, ZNF407, VWF, PPP1R10, HMBOX1, FCHO2, CERS3, TFR2, AOX1, DHRS7B, CACNA1I, SRP72, TTLL11, GOLGA6L10, LEMD3, MLNR, BMPER, ATAD2B, RNF213, KCNT2, KLF15, TNS1, RGR, MYCBP2, PPP4R2, TTBK2, PTK7, PDZD2, MAP2K6, CCDC157, OR5F1, ERBB3, MCF2L, ERMN, ATP1A2, PDE6G, UGT8, LRIT1, HNRNPF, CUZD1, TMPRSS11F, FANCI, TYW2, ASS1, TBCC, NRXN2, PDS5A, IL37, ABCC6, NAA30, IGSF9B, TRRAP, SLC7A13, BRD1, ELAPOR2, SYCP2, EYA3, RAX, ACOX2, TGM2, KIAA0825, TUBGCP3, ACER3, IP6K2, ASMTL, ITPRID2, FBN2, GRB7, LONP1, RBM34, PRKAG3, SLC9A2, GPR31, ATP7A, COL5A2, COL18A1, NBAS, ADAM18, SRRM2, AGTR1, TM9SF4, ESS2, FOXA1, TSPAN11, RPS14, GLB1, ROR1, LAMA2, ANKUB1, LPIN1, TOPORS, POLR3A, DOCK4, ERN1, SYT3, OR51F2, ADAM12, ASAP2, OR13H1, CFAP52, CHIT1, TMEM131L, IL4R, TRIM56, CDYL2, TREML4, ABCA1, ADAMTS4, CORIN, INTS6, AHNAK, SLC11A1, CECR2, ACAN, KNDC1, NRDE2, TMEM248, PLEKHA7, ATF2, TMPO, SUSD4, FGD5, TRIM72, ARRB1, PALM, VPS35L, GPAT3, DTNB, TMPRSS7, FBN3, PIK3CA, CDC25C, SLC5A11, CACNA1B, JPT2, PCGF3, IL19, HUWE1, AHCYL1, CFAP73, CLCN2, SLC9C1, TBC1D1, KDM5D, GTF2H2C, ANKRD11, PKP2, CCSAP, BCAS3, LRRTM4, NOL6, KRT31, CRACR2A, TAX1BP1, FOXP2, LRRC41, DAPK2, CHRFAM7A, PRDM1, RASAL1, FBXO25, GMDS, TGIF1, PIK3C2B, CARM1, ARL14EP, ATP6AP2, MDGA1, SLC37A3, CELSR1, CDKN3, INTS4, SPATC1, NPAS1, ZNF134, SPTBN1, LRRC37A2, DAGLA, CIP2A, TPST1, CDK20, VPS13A, PLEKHG2, SCML2, GPHN, MED12, PCSK5, SLC49A4, COG6, ADGRB3, PLCZ1, SLC4A10, IMPDH1, KCTD5, SLIT1, NSMAF, FCRL4, BLTP1, NRP1, VAV3, CIDEC, NR1D2, OSBP2, SLC1A7, NCAM1, POLR2H, LRP1B, BMAL1, PIEZO2, RGS3, AFAP1L2, C1QTNF2, DOP1B, DNAH1, UBQLN1, PLS1, POT1, DENND5B, SLC9C2, SHROOM4, RNF214, ADCY3, STK32A, CNTNAP2, PPFIBP2, PRDM10, TTYH1, FAT1, PDE4B, CADPS, MMP16, KANSL1, DCLK1, EGF, SEC31A, TECTA, NUDCD3, GRK7, RALY, DARS2, ABCB7, NID2, GMFB, PTPN21, MYRF, PXDNL, ADGRA3, KIAA1549L, ERCC6L, GRIA3, TUBA1A, C2CD2, CLVS2, ABCC12, CYSLTR2, TRIP12, EYS, MDN1, KIAA1217, GINS3, METTL2A, TTC1, FCGBP, GNAS, PTEN, FGD2, NAV2, SPON1, EIF2AK4, MUC5B, ACTR3C, PROX1, DST, PHACTR2, EML6, ARHGAP45, SCN5A, TAF1, MAP2K5, NFKBIA, GRHL1, QNG1, OR5T3, TBCD, ZFYVE28, KLF8, MTMR9, CCAR1, MIDEAS, ARMC9, PPARGC1B, OSBPL10, ZC3H7B, RBFOX3, GOLT1B, ATP6V1A, PTPRH, OBSCN, NPR2, PHC2, PPP2R3A, PAX5, SGO2, DICER1, ACSM1, ACTR3B, COBLL1, NT5DC4, GFPT2, SYNE2, MLF2, TDRD12, TSPOAP1, GSN, ZNF41, SPTB, PPFIA4, SNAPC3, AP3B2, ALOX15, ANO4, KIF18B, RAPGEF4, KCNB2, SLC25A42, TGS1, MAN2B2, MALSU1, CFAP20DC, FA2H, AIM2, NMUR1, ST8SIA1, TNFRSF13B, LRRC55, LOXHD1, TVP23A, PCARE, AP1M1, STAT5A, ARHGAP17, SYNPO2L, LRRC20, PAPLN, HK2, LPA, MYO15B, RNF150, POLE, TMEM44, CES5A, ELMO1, DNAH5, KMT2C, PLXNB1, PLEKHG4B, SAMD11, PLCG2, RADIL, ZC3H12B, ANKRD24, SMU1, ARFGEF3, COL11A1, ARHGAP35, FAN1, IPO11, VCAN, ARHGEF10L, DDB1, PTPRS, SF3A1, KRTAP5-9, ADCY1, SACS, HPCAL4, LMBR1L, TERF1, KTN1, RIMS2, SUPT5H, KLF5, RCL1, C10orf71, RNF126, GARIN3, GLRB, LRATD2, RP1, B3GNT6, RYR3, SLC38A8, RAPGEF5, SPOCK1, ANK2, NISCH, COL1A1, ARAP3, ODF2, SLC36A4, DYNC2I1, ZRANB2, KCNQ1, SLC2A9, NOTCH1, CACNA1G, PREX2, FCRLA, FN1, SVEP1, CPT1A, GCN1, STAC2, WDFY4, DNAH9, HIVEP3, SMG6, NAV3, EML5, LIMCH1, CABCOCO1, OR7A17, CTNNB1, ZC4H2, BGN, SLC43A3, S100A8, CSTF3, CTDP1, FAT2, ATP2C2, TSC22D2, LAMA3, GP5, ABCC4, PAK5, NRCAM, RNF215, GLDC, IGDCC4, HSPD1, SLC43A1, HERC6, CEP120, CC2D2A, CTNNBL1, CST11, TMOD3, FAM194C, LGR6, SEPTIN7, ATP4B, DOP1A, ABCB9, MMRN2, AFF1, RAMP3, ZDHHC17, TET2, SHD, DENND2A, NDUFA10, SP140L, DLEU7, ZNF468, FITM2, SULT1C3, TFB2M, NCOA3, MED12L, CHID1, GABPB1, PTCH1, CCDC141, ACSS2, CELA2B, OXCT1, TBX3, SAFB, PHRF1, TYK2, RARS1, BEX1, WDR5, CPNE7, ADGRD1, ADAM32, ZBP1, OPA1, EPPK1, PDPR, RAET1L, LOX, TENM3, LAMB2, CYP4F3, SV2A, ZNF48, ULK4, CCDC124, HDHD5, SCD5, BEND2, EXT1, SECTM1, MMP15, CDC16, GOLM1, CLIP2, KCTD16, CFAP36, CSAD, DCLRE1B, MICAL2, COL9A3, TOLLIP, ACSM2B, TTN, CDKL5, HID1, GALC, VEGFA, SRSF7, NOS1, TINCR, STAT6, NKX6-1, STX2, FMNL2, ABCC2, CRNN, SENP5, SMARCA4, CNOT6L, MEIKIN, DENND4B, TSPEAR, GRAMD2A, PKLR, EIF3A, SEMA4C, TENT5A, PLEKHH1, CFHR1, SGPL1, SCN2B, SPTBN4, MUC17, SACM1L, SMARCA2, SVIL, HGFAC, CTTN, COL3A1, OBI1, ABHD6, RELN, CAPN11, LRCH2, PAN2, ETV5, CELF5, USP20, SNAP91, ANK3, C4orf54, RFX2, CCNB3, SMC1B, TET1, DOCK5, ACACA, MKLN1, DLK1, C2CD3, PARP8, DNMT1, SIDT1, SCN7A, MED25, SOX5, CXCR1, STYX, ASPH, GALNT14, ADAMTSL1, NLRC4, MYO3B, FCER2, SEC14L3, FADS3, DOCK10, JMJD1C, TBC1D14, BTN2A2, TOX3, ZNF578, KIRREL1, PIP5K1C, CAPZB, TRPM2, ZXDC, SMC3, MAGEL2, PITRM1, PRLR, PLA2G4F, TMEM132D, NNT, TNFRSF8, FOXB2, MYO7A, TOGARAM2, OSBPL3, USP40, KIF26A, TTC28, RSPH4A, ATG14, CREB3L2, PSTPIP2, HOOK2, DCAF7, GLIS3, PLCB4, NAA20, SCRIB, BTBD16, NF2, RDH12, ATL2, GRM8, PHYHIPL, YME1L1, PRF1, HAVCR2, PCLO, SMYD1, FZR1, GREB1, FASN, DIDO1, KCNC3, SPINK4, PCSK1, MRPS9, GTF3C3, USP6NL, OTUD7A, ANXA2, KCNMA1, WDR87, GRAMD1A, NDUFAF6, TMEM158, DENND2B, SLC12A7, MSI2, PTPRU, GLP2R, PIK3R6, THUMPD2, NEDD4, RBM11, ZNF263, PANK4, SYNE1, GALNT16, SCG5, EHMT2, SH3TC2, PLEKHG6, DYNAP, B3GAT1, C1S, TRIM77, PASD1, ARHGAP24, HABP4, RARB, ERI3, PAX3, DPYSL5, F9, KPRP, DHX9, TSBP1, C11orf16, ANK1, SPIRE2, RNF135, TAC1, ECD, PRP4K, CAMK1G, OR5M10, UBAP2, MAML1, OTOG, ATF6, LACRT, DEUP1, COG3, ZDHHC11, MYO7B, SNX30, NCF1, FOXJ2, MYBPC1, INPP5B, PIK3CG, C1orf141, ACTN4, PCOLCE2, PIK3C2G, VAV2, TSPAN8, CENPH, LPCAT4, CPLANE1, TAOK2, HMCES, PTPRB, KIF1A, DHRS3, NEB, DLG1, WNK2, SFPQ, ESYT2, CYP1A1, CRTC3, AMOT, ZNF674, NFIX, MYO18B, AP1B1, API5, VPS41, EXOSC1, MS4A14, ZDHHC19, MARVELD2, STAG1, CABIN1, ACACB, SDK1, PFKM, PLXND1, ZHX3, BOC, SETD2, ZFAND4, SLC24A1, ARHGEF16, VANGL2, TTC3, KDM2B, CNEP1R1, TNC, MGA, DRC7, RMI1, RBL1, MAFK, IFT56, CLIC4, MYH14, ZNF622, SPACA7, LYSMD3, DDIAS, ABCA7, GRIK1, OSTF1, SLAIN2, CACNB1, ATPAF1, AXL, DCDC1, SPINK5, GATAD2B, VPS13C, GART, DNAJC11, UNC93B1, ZC3H18, RBM20, BCAR1, ARHGEF3, SLC16A4, PRDM14, LAMC2, PLA2G4C, GRAMD4, ZNF462, PNPLA3, IFNGR2, CHCHD2, GZMM, NRIP3, FAAH, EPHB2, BFSP1, NOBOX, KCNQ3, DCAF8L2, RUNX2, CEP104, RGS12, WDR64, SIDT2, MRPL3, RBM5, MYL10, STARD4, TTLL5, NAALADL1, ASIC5, ANKS3, RGS22, ALMS1, PKD1L2, KAT6A, BOK, USP48, TP63, FAM114A1, ETNK1, COL13A1, KCNA7, ANKRD28, RTTN, MGAM, SIM2, KPNA5, DNAJC7, FLNA, BRINP2, CLSTN2, BBOF1, LRRC8A, OR10J5, PPP4R4, ASH2L, CD109, KDM1B, COL5A3, HDC, AMDHD1, DNAJB4, CSH2, PYHIN1, FERMT2, ZFP30, EDNRB, SLC6A5, PSG9, HAUS8, DDX17, ESPL1, MRPS35, ARHGEF2, RYR2, SMURF1, NYNRIN, FNBP4, ALDOB, PDE8A, LTF, IRF5, PTPRD, GDF2, JPH3, KIF21B, PLXNA4, TACC2, CST9L, CD93, UNC80, GATA2, CFAP74, TMEM269, CADM1, APLP2, MXRA5, FBXL4, DCAF12L1, ZNF226, MGAM2, PPFIA3, HECTD1, MUC16, HTR3A, ASTN1, PAK1IP1, CWC25, ZDHHC14, DNAH3, ZKSCAN3, CUL4B, ITGA4, SLC7A3, CDK12, OR1J4, DNAJB14, REEP2, MARCHF4, SLC39A10, DAZL, PLCB3, NCF4, SNRNP70, PAPOLG, ZMYM3, IQCE, EPHX2, LARP1, WSCD2, ZNF618, ACCS, MSR1, FAM167B, GUCY2F, AKAP6, FAM9B, RNF222, ITPR1, SEPTIN9, PIK3CB, UPF2, AMER3, PI4KB, TFAP2E, KRT2, CD200R1L, CCDC88A, ABHD3, CFAP65, PPL, SORBS1, NBPF1, ANKRD26, ACSM2A, ADCY9, ATP8B4, SCAF1, LSMEM1, LYST, TEX10, FHOD3, FRMD7, FABP3, EIPR1, FCRL5, ADGRD2, TPD52L3, GDF6, TULP4, MCM5, ADGRG6, ANXA11, LRBA, ZNF615, CYFIP2, TG, CSPG4, PLA2G7, CEP164, SHKBP1, NIN, ERICH6, FABP2, DMXL1, SETBP1, FAM114A2, HEG1, MSH4, KRTAP13-1, PIK3R4, CCNI, COP1, IL27RA, LCE1D, PPP1R12A, CLCNKA, CLCN3, CAPN10, DMBX1, CCDC14, EDC3, CCDC158, MAU2, HTR1D, POGLUT3, IL22RA1, KRT24

Column: mmc11.xlsx-Sheet1-Unnamed_1
Caption: were observed in organoids more often than in 2D cells (Figure 4B, Tables S9, **S10**)  Table S10. Whole exome sequencing analysis of culture cells in case 11, related to Figure 4
Genes (19): PCDHB2, SACS, HK2, HDLBP, SCN4A, CYP2E1, ZXDC, PPP1R16A, CEP72, ESR2, ANTXRL, RUNX2, ZMYM5, SAMD9L, PPIA, CIMAP1B, NOX1, ARHGEF4, LARS1

Column: mmc11.xlsx-Sheet1-Unnamed_2
Caption: were observed in organoids more often than in 2D cells (Figure 4B, Tables S9, **S10**)  Table S10. Whole exome sequencing analysis of culture cells in case 11, related to Figure 4
Genes (119): HDAC7, HRAS, DNAH7, CSTF3, KIAA0825, COL1A1, POLA1, CCDC116, SLC1A7, LOXHD1, ATF6B, PSMB5, BCL9L, PIK3CA, DCAF12L1, FAM149A, EHD2, ADGRA3, SFRP2, CADM3, TLN2, KAT2B, HHIP, NPAP1, KIF26B, CEP68, WASHC1, NRXN2, KMT2D, TDRD6, NPSR1, OR2AE1, PPP4R2, ZFAT, SORCS3, PLAGL2, FRMPD3, ZNF426, PCDHGA1, NRCAM, OLFM3, NCBP2, PIP5K1C, TAF5L, COBL, CFH, NDUFA10, DOCK10, ANGPTL1, CLU, PPOX, TP53, EMSY, OXA1L, GAL3ST3, GSDMC, NRP2, PDE6C, SLC43A1, S100A8, TBC1D30, SCN1A, ZSWIM3, BEND2, DCDC1, HOXB7, ASXL3, MMP25, PRDM15, TCF4, PLEKHG2, BTBD8, PCDHB11, ZIC1, BIRC6, BRAF, CEP290, ANKRD28, OSGIN1, RABL6, NLRP3, C3, SEC24C, PCSK6, AHNAK2, SLC38A4, ETV2, ADGRL1, ADCY1, GRID1, MUC16, SCPEP1, GLUD1, ADGRD2, IRF2BPL, CERT1, MOCS1, PXDNL, LDAH, CST4, PHF13, ANKS3, PTPRZ1, EPPK1, PUM1, ANTXRL, NWD2, MYORG, RAD54B, COL27A1, AOX1, PRR13, KLF9, RYR2, TXNDC2, JMY, BOK, GLRB, JMJD1C

Column: mmc11.xlsx-Sheet1-Unnamed_19
Caption: were observed in organoids more often than in 2D cells (Figure 4B, Tables S9, **S10**)  Table S10. Whole exome sequencing analysis of culture cells in case 11, related to Figure 4
Genes (124): TLN2, COL27A1, ZSWIM3, NRP2, SCN1A, SAMD9L, MOCS1, GLRB, RAD54B, KIAA0825, HHIP, CERT1, NOX1, CST4, CADM3, PCDHB2, ADGRA3, PPIA, TBC1D30, S100A8, ATF6B, OLFM3, DOCK10, PLEKHG2, EPPK1, CSTF3, NRXN2, BOK, EMSY, FRMPD3, ASXL3, JMY, PXDNL, WASHC1, OSGIN1, PRDM15, DCAF12L1, GSDMC, AHNAK2, LARS1, PPP1R16A, NWD2, PUM1, BTBD8, SCPEP1, ZXDC, RUNX2, PIP5K1C, SLC1A7, PCDHB11, HDAC7, ADGRL1, IRF2BPL, C3, PPP4R2, CLU, CIMAP1B, ZMYM5, POLA1, PCSK6, HK2, LDAH, MYORG, SLC38A4, CFH, SFRP2, NLRP3, PHF13, PRR13, PTPRZ1, PCDHGA1, HOXB7, KAT2B, PLAGL2, ANTXRL, TXNDC2, ETV2, FAM149A, CEP72, ESR2, JMJD1C, ZFAT, BEND2, ANKRD28, ANKS3, SLC43A1, KLF9, PPOX, CEP290, SCN4A, CEP68, TDRD6, COBL, DCDC1, GLUD1, OR2AE1, PDE6C, NPAP1, HDLBP, GRID1, TAF5L, OXA1L, ADGRD2, MMP25, SEC24C, ZIC1, LOXHD1, RYR2, ADCY1, PSMB5, DNAH7, ANGPTL1, CCDC116, ZNF426, NPSR1, NCBP2, KIF26B, TCF4, SORCS3, NDUFA10, RABL6, EHD2, ARHGEF4, CYP2E1

Column: mmc16.xlsx-Sheet1-Unnamed_1
Caption: Primers for Sanger sequence and RT-PCR, see **Table S15**  Table S15. Primers used in this study, related to STAR Methods
Genes (88): HRAS, RUNX1, ERBB2, CLIP2, RALB, ACTN4, STAT6, TMEM132C, AKT1, KMT2D, LMTK1, ITSN1, NOTCH1, ARID1A, CRACR2A, TP53, IFT140, LECT2, PREX2, HDAC10, SIM2, CSTF3, STAT5B, POLR2E, MGA, CTNNB1, ATAD2B, LRP1B, ABL1, EML5, TOP3B, HID1, S100A8, KDM1B, CLDN7, MYCBP2, PTCH1, PTEN, SIPA1, KLB, ABCF2, ATP2B3, STAT5A, ATP2C2, LPIN1, KANSL1, SMARCA4, PRAM1, ZFHX3, SRSF7, TNS4, TRIM33, OPRM1, SMURF2, VAV1, PIK3CA, BCOR, MAML1, RGS12, ADAMTS10, OSBPL10, TEP1, OGA, FOXF1, PRKCI, GATA2, PAX3, SLC35B3, LCP1, MUC16, FOXA1, PIK3CB, MKNK1, FREM2, PRLR, GTF2I, EP300, PTCHD3, FBXW7, DHX9, NOTCH4, SETD2, GLDC, GRK1, PIK3CG, CPEB1, TRPM2, BRAF

Column: mmc8.xlsx-Sheet1-Unnamed_2
Caption: number alterations classified into canonical oncogenic signaling pathways. See also Tables S4, S5, S6, **S7**  Table S7. Somatic copy number alterations, related to Figure 2
Genes (628): IL6ST, IKBKB, PDGFRB, STAT6, ERC1, PLAG1, ATF1, MLLT10, NSD1, NCOA2, RARA, BCL11B, CASP8, TP63, ERCC4, LRIG3, MAML2, EIF1AX, SUZ12, HLA-A, PPP2R1A, BTG1, TET2, PPP6C, VAV1, CCNC, AR, ZNF479, EXT2, CHEK2, HOXC13, YWHAE, KNSTRN, NIN, SPEN, ID3, CHD4, PPM1D, KAT7, CHST11, DNAJB1, EED, NBN, RFWD3, LZTR1, SMARCB1, NFKBIE, POLG, TRRAP, ERBB3, EP300, MUC1, AKT3, EGFR, CDKN1A, USP8, ATR, KDM5C, XPC, PRKACA, FOXA1, RAD21, RALGDS, ELL, EZH2, PTPRD, SMAD4, TCF12, AMER1, VHL, BRAF, LSM14A, CTCF, COL2A1, RNF213, POU2AF1, DCC, SDHC, STK11, CD79A, CBLC, EZR, CYLD, MTOR, BCL2, RHOA, TFEB, GLI1, ZFHX3, LEF1, SMO, KRAS, TEC, POT1, AFF4, XPA, ATP2B3, TRIM24, GNA11, N4BP2, UBR5, CCND2, PRDM2, AFDN, B2M, RSPO2, KIAA1549, POLD1, PTK6, PTEN, SUFU, PSIP1, MAF, HERPUD1, LYL1, RMI2, P2RY8, PTPN6, MLF1, SETDB1, PDGFRA, KAT6B, PABPC1, SMAD3, MITF, BCR, HMGA1, CIC, DEK, SDHA, EPHA3, SH3GL1, PTPRC, BTK, RGS7, FKBP9, PRKCB, BMP5, SH2B3, SNX29, TGFBR2, CREB1, MAP3K13, HNRNPA2B1, WAS, WT1, SKI, SEPTIN9, FHIT, EWSR1, DAXX, JAZF1, HIP1, NUTM1, ZRSR2, CARD11, RPL5, SRSF2, CREB3L1, SOX21, CDKN1B, TAL2, PDCD1LG2, PRPF40B, CCNB1IP1, DDX6, JAK2, HEY1, HOXA11, TENT5C, KLF6, SMARCE1, SALL4, ELF3, FOXL2, ABI1, EIF4A2, DDX10, SETBP1, ACSL6, SPOP, SDHAF2, FANCD2, LEPROTL1, WWTR1, CDK4, LATS2, ECT2L, MAP2K2, NPM1, DCAF12L2, MLLT3, CD74, CRTC1, TNFRSF14, CUX1, DGCR8, IDH2, FSTL3, ARHGEF12, SYK, NTHL1, MYH9, SHTN1, BCL3, ELF4, CNOT3, CASP9, ERBB2, PRDM1, NFKB2, KDR, RB1, STAG2, PIK3CB, IDH1, CDH1, WNK2, KEAP1, FAM131B, CALR, AXIN1, NCKIPSD, RAD51B, PER1, FANCC, NUTM2D, PCM1, NF1, MSN, ITK, TBX3, FIP1L1, GMPS, MAP3K1, ATM, GPC5, PBX1, SOCS1, FAM47C, GPC3, KMT2D, MYO5A, FBXW7, DDR2, SND1, ETV4, PDE4DIP, SPECC1, VTI1A, FNBP1, ZMYM2, ZNF384, TRAF7, FOXO3, PMS1, PIK3CA, ZNRF3, BIRC3, BCOR, ARAF, HLF, IGF2BP2, CCND3, SET, FLT4, FAT1, PTPN13, LHFPL6, ZEB1, RABEP1, MNX1, EIF3E, RPL22, ETV1, BCL9L, ERCC2, TCEA1, SF3B1, FBLN2, TFPT, FH, PRKAR1A, SBDS, DDB2, RNF43, CHIC2, CRTC3, CRLF2, TBL1XR1, BAP1, FGFR4, HOXA13, EXT1, ARID1B, CTNND1, MEN1, PWWP2A, RHOH, MDM4, NBEA, COL1A1, NFIB, CPEB3, ETV6, RBM10, KLK2, PATZ1, DDIT3, NCOR1, CLTC, CD79B, TSC2, GATA2, FANCG, PICALM, LMNA, ZBTB16, KDM5A, BRD3, GAS7, CBFB, NT5C2, TRIM33, GRM3, FANCF, MAPK1, FGFR2, STAG1, FLNA, STAT5B, APC, AKT1, CDC73, CCNE1, MYD88, NSD2, ZMYM3, JAK3, ZNF331, SS18L1, CYSLTR2, RAC1, GOLGA5, ROBO2, ABL2, WRN, FOXO4, NTRK1, BRD4, TCF3, HRAS, RET, NSD3, CHCHD7, POLQ, CSF1R, BCLAF1, FAM135B, CNTRL, MLLT1, KTN1, CEP89, GATA3, ETV5, TERT, MB21D2, POU5F1, RUNX1T1, TFRC, PIERCE2, HIF1A, NACA, H3-3A, CLTCL1, BMPR1A, CHD2, STAT3, RPN1, PAX5, KIT, LARP4B, NOTCH2, FANCE, DDX5, AXIN2, OMD, NTRK3, LASP1, KIF5B, KNL1, GATA1, LMO2, RBM15, KAT6A, MLH1, MRTFA, CDKN2A, TFG, TPR, CTNND2, TNC, ZNF521, KMT2A, CDK6, FLT3, BRIP1, FAT3, PRRX1, CREB3L2, CDH17, TNFRSF17, ARHGAP5, NOTCH1, MYOD1, CD209, SMC1A, TFE3, MTCP1, ARHGEF10L, CCR4, RPL10, ARHGAP26, TET1, BCORL1, TPM3, MED12, TLX3, RSPO3, LATS1, NDRG1, ANK1, A1CF, NAB2, SRGAP3, HSP90AB1, CBLB, LIFR, IL2, APOBEC3B, BRCA1, CDX2, BRCA2, SMAD2, CACNA1D, CARS1, FGFR3, NUTM2B, EPHA7, CLP1, KMT2C, BAX, BAZ1A, BLM, CAMTA1, FAT4, IL7R, BCL10, MYB, FGFR1, GOPC, NKX2-1, CYP2C8, FES, MECOM, AKT2, NRAS, ABL1, CNTNAP2, H3-3B, MGMT, MET, MSI2, EBF1, NUP98, FLCN, ESR1, DNM2, SFRP4, PRF1, DROSHA, ELN, DICER1, BCL2L12, SRSF3, MUC4, MUC16, CCR7, CREBBP, CD274, CBL, ETNK1, ATRX, PRDM16, USP6, FANCA, DDX3X, PTPRK, ARNT, CANT1, PDGFB, IL21R, SS18, AFF1, ASXL1, PTCH1, IRF4, ASPSCR1, SMARCD1, SLC45A3, GRIN2A, NF2, CDH10, CCDC6, TCL1A, NUMA1, LMO1, USP44, POLE, FAS, MYC, FCRL4, AKAP9, SDHB, SDHD, TLX1, TSHR, TRIP11, CCND1, ELK4, CIITA, GNAS, CSMD3, TP53, MAP2K1, CBFA2T3, PAFAH1B2, CTNNB1, PPFIBP1, HOXC11, FOXO1, SEPTIN6, TRIM27, ATP1A1, BCL6, NRG1, SEPTIN5, RAD17, PRCC, ARID1A, PHOX2B, SSX2, IKZF1, FOXR1, RECQL4, GNAQ, CNBP, MACC1, HOXA9, FUBP1, LPP, SIRPA, PBRM1, TPM4, TSC1, CEBPA, SSX1, NUP214, PAX7, ALK, PHF6, RAF1, CEP43, MN1, COX6C, ZNF429, SLC34A2, NONO, MYH11, ARID2, CASP3, GPHN, MYCN, TCF7L2, SIX1, QKI, NCOR2, TNFAIP3, NR4A3, KLF4, S100A7, PREX2, CDH11, FEN1, MALT1, SETD2, PALB2, ROS1, ARHGEF10, CD28, KDSR, PML, SGK1, BUB1B, FOXP1, PMS2, MAP2K4, HSP90AA1, BCL9, CDK12, ISX, SMARCA4, MLLT11, RAP1GDS1, SOX2, LCP1, KDM6A, FUS, HOOK3, MAX, PIK3R1, FCGR2B, CNBD1, ERCC5, IRS4, PPARG, PIM1, WIF1
